Paper: PMC13589401
Gene lists read by software from the paper's tables and supplementary files (Rummagene). Names were converted to human gene symbols, whatever the organism studied; row order is not kept.

Column: iovs-67-11-18_s001.docx-0-ABCA4
Genes (43): ADAMTS18 AMACR BBIP1 BBS5 C1QTNF5 CABP4 CDHR1 CHM CLN8 CNNM4 CRB1 CYP1B1 DRAM2 FAM161A GNAT1 GRN HGSNAT IFT172 IFT54 IQCB1 KIF11 LRIT3 MFN2 MYO7A NPHP1 OAT OTX2 PCYT1A PDZD7 PLA2G5 PRCD PRPF6 RB1 RDH5 RIMS1 RP9 SAG SLC7A14 TEAD1 TTC8 TULP1 VCAN ZNF408

Column: iovs-67-11-18_s001.docx-0-ABCC6
Genes (43): ADGRV1 ARHGEF18 BBS1 BBS7 CACNA1F CEP250 CFAP410 CIB2 CLRN1 COL11A1 CRX CYP4V2 DTHD1 FLVCR1 GNAT2 GUCA1A HK1 IFT27 ITM2B KIZ LRP5 MFRP MYOC NPHP4 OFD1 P3H2 PDE6A PEX7 PLK4 PRDM13 PRPF8 RBP3 REEP6 RLBP1 RPE65 SDCCAG8 SNRNP200 TIMM8A TRIM32 TTLL5 UBE2G1 VPS13B ZNF513

Column: iovs-67-11-18_s001.docx-0-ABHD12
Genes (43): AGBL5 ARL2BP BBS10 BBS9 CACNA2D4 CEP290 CISD2 CNGA1 COL11A2 CTNNA1 DGKQ EFEMP1 FOXC1 GNB3 GUCA1B HMCN1 IFT81 KCNJ13 KLHL7 LZTFL1 MFSD8 NDP NR2E3 OPA1 PANK2 PCARE PDE6B PGK1 PNPLA6 PROM1 PRPH2 RBP4 RGR ROM1 RPGR SEMA4A SOX2 TIMP3 TRNT1 TTPA UNC119 VSX2 ZZEF1

Column: iovs-67-11-18_s001.docx-0-ACBD5
Genes (42): AIPL1 ARL3 BBS12 BCOR CAPN5 CEP78 CFAP418 CLN3 CNGA3 COL2A1 CTNNB1 DHDDS ELOVL4 FSCN2 GPR179 GUCY2D HMX1 IMPDH1 KCNV2 LAMA1 MAK MKKS NEK2 NR2F1 OPA3 PAX2 PDE6C PHYH POC1B PRPF3 PRPS1 RD3 RGS9 RP1 RPGRIP1 SLC24A1 SPATA7 TMEM126A TRPM1 TUB USH1C WDPCP

Column: iovs-67-11-18_s001.docx-0-ACO2
Genes (42): ALMS1 ARL6 BBS2 BEST1 CA2 CDH23 CERKL CLN5 CNGB1 COL9A1 CTSD DHX38 EMC1 FZD4 GRK1 HARS1 IDH3A IMPG1 KCTD7 LCA5 MECR MKS1 NEUROD1 NRL OPTN PAX6 PDE6G PITPNM3 POMGNT1 PRPF31 RAB28 RDH11 RGS9BP RP1L1 RS1 SLC25A46 SPP2 TOPORS TSPAN12 TUBGCP4 USH1G WDR19

Column: iovs-67-11-18_s001.docx-0-ADAM9
Genes (42): ALOX15 ATF6 BBS4 CA4 CDH3 CFH CLN6 CNGB3 COL9A2 CTSF DNAJC5 EYS GDF6 GRM6 HCN1 IDH3B IMPG2 KIAA1549 LRAT MERTK MMACHC MTRFR NMNAT1 NYX OR2W3 PCDH15 PDE6H PITX2 PPT1 PRPF4 RAX2 RDH12 RHO RP2 RTN4IP1 SLC4A7 TCTN3 TPP1 TTC21B TUBGCP6 USH2A WHRN
